Paper: PMC13339043
Gene lists read by software from the paper's tables and supplementary files (Rummagene). Names were converted to human gene symbols, whatever the organism studied; row order is not kept.

Column: CPT-9999-0-s001.docx-3-Genes
Genes (104): ABCB6, ACP2, ANPEP, ANXA2, ANXA6, AP2S1, APOB, ARL8B, ARRB1, ARSA, ARSB, ASAH1, ATP6V0A1, ATP6V0D1, ATP6V1A, ATP6V1B2, ATP6V1C1, ATP6V1H, CD63, CDC50A, CHMP4A, CHMP4B, CPQ, CREG1, CTSA, CTSB, CTSC, CTSD, CTSH, CTSL, CTSS, CTSZ, DNASE2, DPP4, DPP7, ECE1, ENPEP, ENPP1, EPDR1, FUCA1, FUCA2, GAA, GALNS, GBA1, GGH, GLB1, GM2A, GNS, GRN, HEXA, HEXB, IFI30, INSR, LAMP1, LAMP2, LAMTOR1, LAMTOR3, LAMTOR5, LGMN, LIPA, LYZ, MAN2B1, MAN2B2, NAAA, NAGA, NAGLU, NEU1, NHLRC3, NPC2, ORM2, PLBD2, PLD3, PPT1, PRCP, PSAP, RETN, RNASE2, RNASET2, SCARB1, SCARB2, SDCBP, SERPINB1, SIAE, SLC17A5, SLC2A13, SLC35F6, SLC39A14, SLC3A2, SMPD1, SNAP23, SPNS1, STOM, STXBP2, TMBIM1, TMEM175, TMEM192, TMEM63A, TPP1, TRIM23, TTR, VAMP7, VNN1, VPS13C, VTI1B

Column: CPT-9999-0-s001.docx-4-Genes
Genes (60): AADAC, ABCA8, ABCB1, ABCB11, ABCC2, ACAA1, ACSL1, ACSM2B, ALDH2, AOX1, CAD, CBR1, CES2, CMBL, CRYZ, CYB5B, CYP1A2, CYP2A6, CYP2B6, CYP2C18, CYP2C19, CYP2C8, CYP2C9, CYP2D6, CYP2E1, CYP2J2, CYP3A4, CYP3A5, CYP4F12, CYP4F2, EPHX1, FMO4, FMO5, GLYAT, GSTA1, GSTM1, GSTM3, GSTO1, GSTP1, NCEH1, PDZK1, POR, SLC22A1, SLC22A7, SLC67A1, SLCO1B1, SLCO1B3, SLCO2B1, SULT1A1, SULT2A1, UGT1A1, UGT1A3, UGT1A6, UGT1A9, UGT2A3, UGT2B15, UGT2B17, UGT2B4, UGT2B7, VKORC1
